Source: Rummagene, which extracts columns of genes from supplementary tables. Genes are given as human symbols even where the study used another organism, and not in the table's order.

Genes (13): AKT1, BCL2, BTK, CD274, IL6, JAK2, JAK3, MYD88, PDCD1LG2, PTEN, STAT3, STAT6, SYK
Column: v1.xml-TABLE_1-OncogenicBiomarker

Paper: PMC5961736
